Source: Rummagene, which extracts columns of genes from supplementary tables. Genes are given as human symbols even where the study used another organism, and not in the table's order.

Genes (10): PTPN22 HLA-DMB BTNL2 VARS2 ZSCAN23 BAG6 IL10 TAP2 C6orf47 TRIM10
Column: 1471-2148-11-171.nxml--Gene
Caption: As reported in table **2**  Nucleotide diversity and neutrality tests for the analysed gene regionsZSCAN23VARS2HLA-DMBPTPN22BAT3C6orf47IL10CDSN/PSORSC1TRIM40/TRIM10BTNL2TAP2TAP2-ctrBTNL2-ctr

Paper: PMC3141431
